Paper: PMC8864284
Source: Rummagene, which extracts columns of genes from supplementary tables. Genes are given as human symbols even where the study used another organism, and not in the table's order.

Column: Table6.XLSX-C1-Hugo_Symbol
Caption: Click here for additional data file
Genes (44): FGFR3, TMCO4, COL11A2, PKHD1, ZNF808, MKI67, PIK3CA, SAMD9, CR1, TP53, MYH2, PTPN4, HRAS, CFAP44, ERBB2, TOPBP1, NRXN1, ABCC9, ANK3, EP300, RP1L1, MBD6, MAP3K12, RYR3, ERCC2, PTCH1, TNXB, MECOM, COL5A2, ANK2, MEGF8, RHOB, NFE2L2, FBXW7, CDKN1A, FANCM, TRHR, KDM6A, KANK4, SPTBN5, WNK1, ZNF611, ARID1A, BIRC6

Column: Table6.XLSX-C2-Hugo_Symbol
Caption: Click here for additional data file
Genes (113): ACSS3, KLF5, REV3L, SFSWAP, ANKHD1-EIF4EBP3, ERCC2, CTNNB1, AFF4, RXRA, MCF2L2, PIKFYVE, PEAK1, DNAH5, KMT2C, PCNX2, ZNF236, SPTA1, CEP350, EIF2AK4, MKI67, CREBBP, NAA15, CELSR2, MUC16, ADCY8, SETDB1, NCAPD3, LPA, C2CD3, MBTPS1, ZNF35, TRPM1, NBEAL1, HMCN1, TP63, OTOF, ACP3, FSTL5, FLNA, MUC17, LRP2, TTYH1, DIAPH2, SF3B1, CUL1, SI, NKTR, MCM3AP, DOP1B, CDHR5, CIC, TBC1D1, PDGFRA, SLC23A3, ALPK3, ELF3, RANBP3L, ZNF341, AHR, PDE11A, GALNTL6, RAB3GAP1, RBBP6, LAMA4, CSMD2, EP300, ERBB2, MIOS, BPTF, PLK3, CHD9, SHPRH, PRDM16, DOCK7, NFE2L2, PCLO, KMT2A, FNDC3A, ADIPOR1, ATM, ANKS1B, FBN3, NOS1, MIS18BP1, KRAS, GNA13, PCF11, KPNB1, KRT33B, SLC12A7, NUP188, RB1, ZFP36L2, TP53, CDKN1A, BRCA1, NCOA6, RP1, XIRP1, FREM2, NLRP4, SPAG17, CBFA2T2, ZNF33B, TAF11, PCDHA1, HRAS, DEPDC5, FBXW7, PIK3CA, KIF3C, IL1RAPL1, UVSSA

Column: Table6.XLSX-C3-Hugo_Symbol
Caption: Click here for additional data file
Genes (53): KDM6A, ASH1L, CCDC141, PUM1, KIF26A, ANKRD55, ASXL2, KIR3DL1, HEPHL1, CSMD3, TTN, STAG2, DPF2, AKAP9, SACK1H, TP53, NF1, CNTN2, ERBB3, RAD21, UTP25, COL14A1, TCHH, WASHC2C, ASAP1, ADCY8, AKAP6, FBXW7, AHR, SLC44A2, AFF1, KANK1, TOMM70, ATG2A, MYO15A, MACF1, KLF5, SSH3, BIRC6, NLRP2, FGFR3, N4BP2L2, ERBB2, ERCC2, OGDH, WDR90, LRFN2, CLSTN2, CDKN1A, CELSR3, PIK3CA, ARHGAP35, CTNNA2

Column: Table6.XLSX-C4-Hugo_Symbol
Caption: Click here for additional data file
Genes (54): SETD5, LYST, PDE11A, PPARG, PCNT, DOCK6, LTN1, CNOT1, AHR, RHOB, SYTL2, SEZ6L, PCLO, ZNF492, EP300, UTP14A, KDM3A, DOCK7, CELSR1, CELSR3, RARG, PIK3CA, TNS3, PIGS, TTN, SYNE1, KDM6A, ACTB, ERCC2, ERBB3, KNL1, CARMIL1, FGFR3, ABCC11, METTL3, ZNF544, ZNF90, IL16, FOXQ1, LRRN1, TP53, AFF4, RHOA, RXRA, ERBB2, ZNF276, NSD3, ZNF536, NUP155, ELP1, FGD5, ZFHX4, CREBBP, ADGRL2
